Gene lists read by software from the paper's tables and supplementary files (Rummagene). Names were converted to human gene symbols, whatever the organism studied; row order is not kept.

Genes (44): AK9 AMER1 ARFGEF3 ARMC10 BRCA1 BTG3 CELSR3 CNTRL DDX27 DHX38 DMXL2 ENGASE ERMP1 ETFDH EVPL FAAP20 FAM161A FBXO30 GPR176 IFNK JARID2 PAK4 PCDHB2 PGD RASGRF2 RNF139 RNF20 RNF215 ROM1 RPL10A SCML2 SF3B2 SLC35A2 SLFN13 SNRK SP100 SPMIP4 SSH2 SYTL2 TMEM222 TMEM44 USP11 USP32 WAC
Column: 41467_2021_21383_MOESM5_ESM.xlsx-HNOX04-Gene
Caption: T cells to any of the predicted 133 mutated peptides we screened (Supplementary Data **2**)  Supplementary Data 2

Genes (22): BIRC6 BMPR2 CALB1 CCL4L2 CROCC KIDINS220 KMT5A L3MBTL4 NCBP1 P2RY1 PALM PPP1R13L PPT1 PTPDC1 RPS6 RREB1 SIPA1L2 SYT3 ZNF236 ZNF536 ZNF566 ZNF736
Column: 41467_2021_21383_MOESM5_ESM.xlsx-HNOX07-Gene
Caption: T cells to any of the predicted 133 mutated peptides we screened (Supplementary Data **2**)  Supplementary Data 2

Genes (73): ACSL1 AKAP9 ANKRD11 ARHGAP17 ATP1A3 B4GALT6 BORA BTAF1 CC2D2A CD69 CDC14A CDK5RAP2 CNTLN DNAAF9 EXOC6B FBXW7 FPR3 FUBP3 GANC IL6R KCTD2 KIAA1549L KIAA1755 KLHL22 LRRC56 MED25 MLLT3 MPHOSPH8 MTBP MYH15 MYO1F NCDN NELFA NFXL1 NLRC3 NOS3 NUDT22 PARG PCM1 PELP1 PLEKHG1 PRSS12 PSMB5 PTRHD1 RAB40C REEP4 RIT1 RNF135 SELE SEPHS1 SLC35A5 SLC4A3 SUPT3H TARBP1 TARS3 TAX1BP1 TECPR2 TET1 TMEM143 TRIB2 TRIM56 TRPC1 TTLL4 USP47 WDR74 ZNF12 ZNF181 ZNF416 ZNF423 ZNF557 ZNF704 ZNF780B ZRANB3
Column: 41467_2021_21383_MOESM5_ESM.xlsx-HNOX18-Gene
Caption: T cells to any of the predicted 133 mutated peptides we screened (Supplementary Data **2**)  Supplementary Data 2

Paper: PMC7886909
